Paper: PMC7204805
Source: Rummagene, which extracts columns of genes from supplementary tables. Genes are given as human symbols even where the study used another organism, and not in the table's order.

Column: jitc-2019-000394supp001.xlsx-Sheet1-Antigen
Genes (19): CCR5, CCR6, CCR7, CD19, CD2, CD27, CD28, CD4, CD7, CD8A, CTLA4, CXCR3, GZMB, HAVCR2, IL2, IL7R, LAG3, PTPRC, TNFRSF4

Column: jitc-2019-000394supp004.xlsx-Sheet1-antigen
Genes (6): CTLA4, GZMB, HAVCR2, IL2, LAG3, TNFRSF4
